Gene lists read by software from the paper's tables and supplementary files (Rummagene). Names were converted to human gene symbols, whatever the organism studied; row order is not kept.

Genes (6): FOXP3 CD274 CD33 CD4 CD8A CD14
Column: cancers-14-03791.nxml--Marker
Caption: cells. The preparation of the cells and staining were performed as previously described [12]. **Table 1**  Antibodies used for flowcytometryCD4CD8CD25FOXP3PD1HLADRCD14CD16CD33PDL1

Paper: PMC9367332
